Paper: PMC5766831
Gene lists read by software from the paper's tables and supplementary files (Rummagene). Names were converted to human gene symbols, whatever the organism studied; row order is not kept.

Column: mmc2.xlsx-Table_S2-Unnamed_1
Caption: FDR < 0.05; mRepair and the fetal gene signatures (mFetal; Figures 2H and 2I; **Table S3**)  Table S3. Ranked Gene List from the Comparison of Fetal Signature Genes with the Expression Data from Ulcerative Colitis Patients and Normal Individuals, Related to Figure 2
Genes (1250): GSDMD, LGALS3, LEFTY1, RAB34, ABCC3, SAT2, WARS1, APBB1, FNBP1, TMBIM1, ABTB3, DYNC2I2, LMO4, GDE1, ALCAM, FGF1, CXCL5, FRMD6, RNF208, C3, OPHN1, BMP8B, TESC, ROGDI, FAM20C, DYNLRB2, TSPAN2, KCNK1, NOTCH3, WDR77, DEGS1, TMPRSS2, FAM89B, ORAI3, LMAN2L, S100A7A, ASAH1, DIPK1B, DNAI4, SLC48A1, MTAP, TEAD2, GSTA4, TAF9B, WFDC1, ITGB6, DRAM1, SLC2A1, LASP1, NCMAP, SH3TC2, MUC1, VAMP8, CCN2, TINAGL1, ADGRG6, SLPI, MFAP3L, SERPINB11, FARP1, FOSB, KCTD10, MARVELD1, UGGT2, GSN, IFT43, SLC25A48, RBPMS, ATOX1, TLR4, SERINC2, PSAPL1, PIP4K2B, OSMR, TMEM132A, RBM4B, HEBP2, ICAM1, CDH13, SYNJ2, LYNX1, TPCN1, NAPSA, TSHZ1, ARL3, TMEM107, ANKRD50, RHOJ, CCDC102A, DIO3, PALLD, LAMC2, HK2, TMC7, FBXO2, SUCNR1, ST6GAL1, NPHP1, TMEM106C, BACE1, SMAD6, CDKN2A, PIK3IP1, APPL2, CAPNS1, COL18A1, WDPCP, SYNGR1, PLIN4, EPHX4, BCL2, CD151, EVA1B, KIF3C, GATA3, TULP2, LBP, TMX4, POU6F1, RO60, PTPN14, PCNX4, LOXL4, DHX32, HNF1B, LRRC8E, LY6E, PLSCR4, SLC44A4, ATP6V0E2, KLC3, PCBP3, TTC22, R3HDM4, SELENON, DUOXA2, SLCO3A1, RAB31, NPHP4, ZBTB32, EML1, CD14, CHRNB1, EEIG2, GRAMD1B, TEX264, CMTM8, ANAPC2, TAPBP, CRIP2, FOXQ1, PAQR5, EHD4, PAM, RSAD1, FJX1, RHOC, ZBTB7C, HBEGF, SULT1C2, SEMA3B, TMEM229A, NIPA1, RAB27A, ANK3, ASAP1, TMED8, CALCOCO1, SCARA3, IRAK1BP1, ABCA3, AZGP1, ISG20, PRKACB, CHCHD6, ITM2B, SLCO2A1, JUNB, MYO9B, IVL, HPN, EGFR, MSRB2, ALKBH2, GADD45B, TBCEL, S100A6, SEMA3F, TRIM29, DDIT4, LIPA, AGRN, CPNE8, CHPF, GEMIN7, ARHGEF25, LY96, DOK2, PLXNB2, TNF, CERS5, CCN1, HSBP1, DYNC2I1, KRT14, SKIL, IL1A, KATNB1, STRA6, BSG, SH3GLB2, SH3PXD2B, KRT20, C2, PTPRK, CTTN, TMEM184C, TMEM63A, TGM2, LYPD3, WNT7B, IFT27, VCAM1, PLA1A, SUOX, MAGEE1, SH3BGRL3, PAQR7, CCL20, PIAS3, ZFPM2, DBNDD2, AMOTL1, IGF1R, PDRG1, HSPA1A, ZFP30, SNN, COPZ2, REM2, GDF10, EHD2, B9D1, GJA1, PTPDC1, AMER2, VASN, PPL, LRRC26, TNFAIP2, ACAP3, TREX2, VAPB, CAV2, HTRA3, FKBP9, RBM43, DLGAP1, SLU7, PRKD3, AIM2, FBXO4, CAVIN1, TLE3, GCH1, BACE2, VAMP5, GPSM1, ABI3, AGPAT4, DUOX2, CAMK1, WASF1, PIP4K2C, ENPP5, TACSTD2, TWSG1, EMP3, ZCCHC3, LRP6, BEX3, EFNA5, MAGED1, C1QTNF4, ACCS, ARPP19, CTSA, CIMAP3, ACSM3, ALDH3A1, UNC13A, RNF11, LAMA5, PKD2, NREP, CTNNAL1, COPG1, TLE6, BBX, PHLDA3, EVA1C, MBOAT2, LGALS3BP, KIFAP3, APH1B, ASB1, RBMS1, SNRK, CXCL16, ANXA8, ITPR2, ASS1, ZNF512B, PITPNA, EN1, HHEX, DAPK1, WNT4, BCAS1, S100A13, HYAL1, TMEM17, SFXN3, BDNF, HPCAL1, UNC119B, FMNL2, AQP8, UBA7, ADAM28, MYO1C, VANGL1, MKRN3, MAL, UTS2, TENM4, CHIC2, ADSS1, UBE2H, PLS3, TPBG, DENND5A, FRY, GABRP, MAFF, MFHAS1, TM4SF4, AP2B1, ABHD8, GPRASP3, TCEA2, TSPAN4, TLCD1, ESD, MORN2, MYO1E, CXCL2, SMPD3, HLCS, EPHA2, LRRC20, PCOLCE, GOLM1, RPS19, MAPRE2, GALNT10, FCMR, TNFRSF21, HK1, EDN2, BMP4, KANK3, UBXN11, INSIG2, GCNT3, WFDC2, TSPAN17, NIBAN1, ARHGAP23, CCDC12, UBTD2, RBX1, RSPH9, H2AC20, PLAUR, SORL1, FXYD3, TNFRSF12A, PALMD, MUC20, TIRAP, ITGAV, DIO1, CSNK1E, EBF1, CTSF, RAPGEF6, GNAZ, DYNC2LI1, MEIS1, IPO4, TEC, KANSL1L, CCDC92, DDAH1, PICALM, TLR2, RTL6, APLP1, NENF, ORAI1, MCRIP1, COL4A2, CRYZ, ALDH3B1, XPC, SCAP, NOS3, CRELD1, PRR13, GTF3C5, VILL, PPP2R2B, DIRAS2, SOX17, GPAT4, HSPB1, IRAK2, FN1, FLRT1, AQP1, ILDR1, RCAN3, RDH10, RIPPLY3, PTPRR, EVC, NFE2L3, MMP14, NBEA, TBC1D19, TMEM216, ARHGEF28, GZMM, CCDC33, OSGIN1, SUSD4, SLC44A1, NKX2-6, CRP, CSF2, EFEMP1, ATXN10, RAB11A, CD276, PIK3C2G, ERCC3, PARP14, FERMT2, CEP170, SETBP1, LIMS2, PTK7, RELN, IFIT3, B9D2, TMEM176B, LAMC1, TNFAIP8, TMEM43, PIEZO1, FAM167A, RAB38, ACSBG1, RAB32, SMPD1, FBF1, TWF2, PHLDA1, HS3ST1, HMGCLL1, ERICH1, SPSB4, CAV1, OSBPL5, MYO5C, DRC4, CLDN4, CNKSR1, MFSD1, HSD17B2, FAH, TFF2, ACOT7, KBTBD3, PAMR1, BBS10, WDR47, RASSF9, NICN1, H2BC11, BOK, ATP2B1, NME5, SLC6A15, HPCAL4, FOXG1, ILDR2, AKR1B10, SMTNL2, SGSM3, RASSF5, ARHGEF18, BBS9, SPIRE1, SHISA5, WBP1L, RFX2, CX3CL1, ALDH4A1, ANXA5, HOMER3, DPCD, H2BC14, AQP5, STXBP4, DUSP10, IL24, PES1, SPATA6, TNFRSF11B, CITED4, PPP1R18, ITGB4, CDH16, KIF1A, DENR, MYO7A, WNT7A, CAP1, MARCKSL1, HAP1, AHI1, RBMS3, RASGRF1, DAP, IGFBP7, MYL12A, GRHL1, TSC22D1, BARX2, FGGY, REEP5, MAP3K12, CADM1, PDLIM2, TMEM125, SMARCA1, CDK5, QSOX1, LAMB2, ACSL4, TBC1D2, CLCF1, LTB, ADORA1, AKT3, ARMCX2, HGFAC, ZSCAN2, TIMP1, HILPDA, GNAI1, ST3GAL5, SMOX, TNK2, PLSCR2, PDZK1IP1, GABARAPL1, ARHGAP22, MLKL, RAC3, KIFC3, TSHZ2, STK36, IL7, SSBP3, ARL6IP5, FBXO32, EFEMP2, SLC22A23, ABCC5, YPEL3, ATOSA, LIMK1, SLC23A3, TPGS2, SDF2, OAZ2, EPS8L1, C2CD4C, PPM1K, SVBP, PLSCR1, FILIP1L, PLD3, CACNB3, CXCL12, PIK3R3, CSF1R, MYCBP2, ST3GAL3, SLC45A3, F2R, ANXA6, EMC3, P3H4, GARNL3, CCDC68, ERRFI1, PPP1R15A, SGK1, CNN2, LRRC49, WLS, TPST1, IQGAP2, HID1, TRIM3, CNP, PPP1R3C, SAMD14, STX11, TIMP2, PALM, NXN, IGSF1, TNFRSF10B, FBXO21, ANXA1, LITAF, BCL9L, LRRFIP1, ANKRD1, PEAR1, TRNP1, CAVIN3, BCL2L11, EPN3, TTC8, GCNT1, SGSM1, GPRC5A, CLIC1, CLU, NAPA, ARMCX3, TNS3, PPM1M, ANTXR2, AMOTL2, EDN1, MYOF, P2RY2, ABHD5, SNX33, PLEKHS1, KRT19, SLC26A9, AGFG2, RABAC1, RGL3, TCTN2, WWC1, FLOT2, TAMALIN, MSLN, SFTPD, CDH6, PKIA, ABCC4, FGD2, SESTD1, CYBA, CYTH3, SLC4A3, MAML2, MEGF8, SLC45A4, ZMYND8, ERMP1, SOX4, FHL1, TRIP12, LDHB, IFT81, GET1, S1PR2, PRSS22, OAS2, DHH, SH3KBP1, FLRT2, STXBP1, ARAP1, S100A1, PLCD3, CAVIN2, SPRR1A, TRAPPC12, CCSER2, ARL6, TFCP2L1, PLK2, PITPNM3, BCAT2, UNC5C, HDAC7, PDPN, NEFH, ZMAT1, ME1, LAMB3, PTPRB, ABHD4, IFT122, SYTL2, IRF2BPL, PKP4, ATP11A, CTXN1, MTMR11, SPACA7, HSPG2, CYSTM1, CAMKK1, MGAT3, CFAP45, PARM1, SLC22A4, MAP7D1, KLF4, STC1, PDGFC, ATG9B, CBLC, CBX6, ELK3, EMC1, BBS4, PPFIBP1, PACSIN3, DNAAF19, CXCL1, NUTF2, GNB5, ARHGAP40, YPEL5, MDFIC, BNIP3L, DLG5, BNIP2, PLOD2, TMC5, GLIPR1, PIP5K1A, TGM5, CRYAB, TNS1, MAPK12, GPR137B, DMKN, SHROOM1, SYDE1, SMARCD3, CEMIP2, CARD10, MLF1, KCTD21, SLC9D1, USP18, AXL, TLCD5, UPK1B, CTSE, PORCN, DISP1, FBLN2, LGI2, BICD2, LRG1, PACRG, TPM2, IL34, NTRK2, ARHGEF3, H1-2, EEF1D, MAGED2, CAPG, LMNA, WTIP, JKAMP, ARHGAP44, MAPK11, TENT5B, FZD6, RILPL1, CDH3, SYT11, CDKL2, UBXN6, SLC7A4, PAX8, MED31, SCMH1, CCND1, GSTO1, TGFBR2, BIK, LURAP1L, TLR6, LAMA3, PYCR2, MMP15, SYNRG, CDC42EP2, H2BC12, TTR, GNPTG, PLEC, MAP9, ID2, ERGIC1, MEDAG, GNA14, TNNI2, ANO1, SAMD9L, LXN, KRT4, SLC39A6, LBH, BID, PLEKHM3, DUSP1, AHNAK2, RUNX1, FLRT3, DDR1, DNAJA4, TCEAL1, BAX, HR, FLNA, PTPRE, H6PD, HTR1D, H2BC9, IRF7, SNAP47, IFT74, KIF12, LPCAT4, SLC39A4, METRN, SLC44A2, GNAI2, SRGAP3, BEX2, GAS2L1, CUL7, CCRL2, SPAG6, STEAP2, ABHD6, IQCB1, SMOC1, PALD1, LTF, PCYT1B, IQCE, MMP13, RBP1, FUT2, TLR3, PDXK, LCN2, ADAM32, MAN2A2, KRT7, PARP12, MBOAT1, NXNL2, NAGLU, NUDT18, RRM2B, GIPC1, RASSF7, CPM, GSPT2, SCX, TMPRSS7, PRR18, KCTD17, DUSP18, NT5C2, FOXA2, GM2A, MUC4, SHF, MPV17, TSPAN15, PRKAR2B, THEM6, GNGT2, PAK1, PROC, PRNP, LPAR6, DYNLL1, ATP9A, ANXA4, CNPPD1, EPDR1, CDK20, AMBP, PTGS1, MAP1S, GJB4, CP, PRKCH, TTC39A, MCC, PDZRN3, RASGRP3, CMTM3, GALNT11, ARSB, MSANTD3, PPP1R3D, PPP1R11, CCDC127, KIF9, CMTM7, ROMO1, CTNNB1, MXD4, SORBS2, SBSN, LAPTM5, SSBP4, BICC1, RAB12, TRIP6, BMF, GNG7, FA2H, PYGB, MAP1LC3A, AGPS, RPGRIP1L, TMPRSS4, GNL1, VPS33A, PDLIM4, CD47, WWP2, SYT8, TIMP3, UNC13D, ITGA3, ANKRD22, OTUB2, RSPH1, PHLDB2, CCDC3, BAIAP2, EEPD1, SPNS3, BCL2L1, DUSP6, OXR1, PAK3, CEACAM1, FNDC3B, PFN2, RGS10, CGNL1, PPBP, SH3PXD2A, SULT4A1, PWWP2B, FCHO1, CNNM2, EMP1, ATP6V0A1, SCEL, BTN1A1, CTSH, CTTNBP2NL, MEIS2, PGLYRP1, SORD, DDO, ITGA2B, PRMT2, PLAU, DUSP3, KRT18, AP3M2, SLC39A13, PBX1, CHN2, IL17RE, BCAM, PARP8, SYT16, CDK19, CD99L2, DNAJC10, STARD3, PRKCA, UBE2N, NHERF2, IFT56, TUFT1, RHOB, IGFBP5, REG3G, FAM216A, F2RL1, TPD52L1, TSPO, RAP1GAP, RRAS, RBBP4, PTPRS, PADI2, TMEM108, STING1, IER3, CSRP1, CLIC3, SALL2, RTN4, CAMK2N1, SLC37A3, CSTB, GPC1, ACACB, RASL10A, NIBAN2, TMEM40, FAR1, ANKS3, TMEM231, BDH2, SERINC1, EID2, ROBO1, SERP2, THSD4, TMEM74B, TK2, HSPA2, COL4A5, RGL1, FMNL3, FLNC, TLE2, ID1, G3BP2, TMEM62, MSANTD4, LTBP3, LST1, ARHGAP29, KIRREL1, NDN, CAPSL, RNF135, RBBP9, SDF4, SLC6A8, COL4A1, FURIN, NAP1L1, SOCS5, S100A14, VOPP1, FOS, RAB11FIP5, MAPK8IP1, ECM1, ITPRIPL2, TRAPPC2, MANBA, PLAT, MEA1, DHX57, NR2F2, TTLL1, GAS6, DNAAF3, FAM107B, EXTL2, ZNRF1, PSCA, FGFR2, MGARP, VPS37B, EVC2, SH3TC1, CELF2, P2RY6, POLR2L, SGMS1, TMEM218, CST9, CHD3, IER5L, GADD45G, GBP2, ZDHHC8, RMDN2, CLDN6, RORA, DYNC2H1, PARVA, PIP4K2A, CIDEA, ENPP4, LYPLAL1, IRF1, RIN3, BAIAP2L1, IFFO2, FAM171A2, GET4, WWC2, CAPN2, CAPN5, ADAM15, CD9, TDRKH, KCTD1, TOR4A, ZMPSTE24, AHNAK, CCNG1, FFAR4, FAM229B, ADAMTSL4, CD44, VWA5A, HMOX1, KBTBD11, TMT1B, EML3, IGFBP3, LTBP1, FLNB, INPP5K, CCPG1, RHBDF1, DZIP1L, MTMR10, PRAMEF8, IRF9, CD68, ATP6V1B2, EXOC4, TUBB6, MMP11, SPP1, SLC28A2, SMO, FBXL17, TOR3A, KIF3A, TSPAN33, WDR6, PLLP, ADGRL3, ZC2HC1A, PRKCZ, KCP, CHIC1, CHST8, SDC1, ABI2, LY6D, KRABD3, CCDC120, IL1RN, ARL4C, NRP1, DTNB, ANXA3, NBL1, DMWD, PLA2G15, ITGB1BP1, ATP6V1F, MAP1B, SULT1A1, RHOD, ENDOD1, NES, OMP, ZC4H2, TXNDC15, PMEPA1, PBXIP1, XAF1, PDGFB, WWTR1, TNFSF9, IKBKG, HIF3A, IP6K2, TMIE, GASK1B, CXCL17, TMBIM4, S100A16, HPX, DCXR, DYRK3, MINDY1, KLRG2, TMTC2, DTX3, SUB1, LGMN, PILRA, USH1G, TSPAN6, EMP2, MRC1, CCDC126, CELSR1, SELENBP1, ENKUR, SEMA4B, HAGHL, INHBA, SPTBN2, OTOP3
